Paper: PMC6903720
Gene lists read by software from the paper's tables and supplementary files (Rummagene). Names were converted to human gene symbols, whatever the organism studied; row order is not kept.

Column: pone.0225621.s001.docx-0-Gene_Symbol
Caption: event (n = 13); group 3: ACS patients (n = 12) (see methods in **S1 Appendix**)  (DOCX)  Click here for additional data file
Genes (19): KDM5A COX10 NCF4 AAMP UBL4A STK36 AGK KDM2A ZNF484 PRRC2C RNF121 WNK1 RPUSD4 TBCC TET2 SMIM19 TAF1 STRN THAP11
